Source: Rummagene, which extracts columns of genes from supplementary tables. Genes are given as human symbols even where the study used another organism, and not in the table's order.

Genes (8): ATP5PF, F10, F2, F3, F5, F7, F8, F9
Column: 41598_2024_Article_51343.nxml--Function
Caption: rotated, and biased functions within this suite, spanning 10 dimensions, as detailed in Table **5**  CEC 2021 test functionsF1F2F3F4F5F6F7F8F9F10

Paper: PMC10771420
